Source: Rummagene, which extracts columns of genes from supplementary tables. Genes are given as human symbols even where the study used another organism, and not in the table's order.

Genes (15): OR2J3, OR4D9, OR5K1, OR1D5, OR2J2, OR2W1, OR5P3, OR8B3, OR10A6, OR8H1, OR51F2, OR10K1, OR1D2, OR1A1, OR10C1
Column: pone.0195263.s002.docx-0-Unnamed_1
Caption: < 0.001; OR10A6, F [4, 40] = 4.836, p < 0.01. (Fig 2 and **S1 Table**)  Results of two-way analyses of variance of candidate receptors.(DOCX)  Click here for additional data file

Paper: PMC5875884
